Gene lists read by software from the paper's tables and supplementary files (Rummagene). Names were converted to human gene symbols, whatever the organism studied; row order is not kept.

Genes (5): ARNT, CTCFL, E2F2, KLF12, ZNF281
Column: ijms-21-07858.nxml--TF_Binding_Sites
Caption: them with known TF binding sites and analyzed AhR-binding regions in more detail. In **Table 4**  Summary table for known and predicted transcriptional regulators of dioxin transcriptional response. Binding sites of these transcription factors (TFs) were found to be significantly overrepresented in promoters and AhR peaks of TCDD-responsive genes. Three tools were used in the analysis: (1) MetaRE for an unsupervised search over multiple datasets of dioxin-regulated genes (stringent criterion was applied p < 1 × 10−16); (2) HOMER for the search of known TF binding sites within promoters of genes that are robustly regulated by dioxin (FDR < 0.05); (3) MCOT for the search of potential TF partners to AhR based on the co-occurrence of binding sites (p value < 1 × 10−15)MetaREAhRARNTE2F2KLF12CTCFLSp1ZBT14ZNF281

Paper: PMC7672605
